Paper: PMC10511088
Source: Rummagene, which extracts columns of genes from supplementary tables. Genes are given as human symbols even where the study used another organism, and not in the table's order.

Column: pone.0291662.s006.xlsx-Sheet1-S1_Table_List_of_antibodies_used_in_this_study
Caption: important step for avoiding false-positive results for CD41. Detailed antibody information is shown in **S1 Table**  List of antibodies used in this study.(XLSX)  Click here for additional data file
Genes (10): CD33, GYPA, PTPRC, TFRC, ITGB3, CD7, ANPEP, NCAM1, CD19, CD34
